Gene lists read by software from the paper's tables and supplementary files (Rummagene). Names were converted to human gene symbols, whatever the organism studied; row order is not kept.

Genes (6): CCL2 CCL5 CXCL2 GAPDH GDNF TFEB
Column: v1.xml-TABLE_1-Genes; v2.xml-TABLE_1-Genes

Paper: PMC13583120
